Paper: PMC10807283
Source: Rummagene, which extracts columns of genes from supplementary tables. Genes are given as human symbols even where the study used another organism, and not in the table's order.

Column: ijgm-17-205.nxml-Table_2-Gene
Genes (5): BCL6, MCL1, EPHA3, PIM1, GAPDH
